Gene lists read by software from the paper's tables and supplementary files (Rummagene). Names were converted to human gene symbols, whatever the organism studied; row order is not kept.

Genes (362): TRIM22, FOXA1, GDPD2, KLF3, ANXA4, HK1, KLF6, TP53INP1, SLC7A11, PTCH1, MAFK, WFDC1, FZD1, PACSIN3, SHISAL1, CLMP, LINGO1, LAMB1, IRS2, PGF, PERP, PLAGL1, PLOD2, GPD2, WFS1, IGFBP4, OLFM2, DSC2, TUT4, RBMS1, CBR1, ANGPT1, IGSF9, PDLIM1, ANKRD33B, RCAN2, SH3BP4, TMTC2, ANXA1, PIM1, NANS, SULF1, IL13RA2, PALM2AKAP2, CYYR1, EPB41L3, EPPK1, A2M, FOXJ1, COL2A1, VSTM2L, ME1, VSX2, MEST, SNED1, NPTX1, ILDR2, EPB41L1, BMP7, SHC3, RRM2B, PCOLCE, SHROOM2, EXOC2, WASF2, PLEKHG3, KRT8, CDH8, PTGR3, ANXA2, IDS, LOC728392, SULF2, STC2, PTX3, SDCBP, AFF2, KLHL5, PDE1A, MAP3K1, FOSL2, ELOVL4, SLC40A1, MRS2, CDH6, BMP5, PDZRN3, TNFRSF19, IGF2, TTYH2, TRIM5, SERINC5, GNAI1, EVC, SYNE1, KCTD1, LRAT, BCHE, SNX7, SPSB4, DSG2, LPL, SOX8, CPNE2, ATP1B2, SMARCA2, B4GALT6, LBH, NPTX2, HOXB3, IQGAP2, ETV4, ARID3A, IGF1R, MSX2, ZIC1, LDB2, CADM1, TMEM65, ITGA9, CMTM8, ITGB5, KLHL20, ASGR1, SP5, BAMBI, RAB11FIP4, FBLN1, GAS7, EFCC1, NKD1, GALNT11, LONRF2, FN1, STK32B, HEG1, GUCY1A2, HHIP, SLC20A2, ADA2, ADAMTS12, PNPO, PROS1, GPM6B, TCF20, PLTP, IGFBP5, KCNMA1, LGALS3BP, ELF4, LRIG3, MLIP, NEBL, GRIK3, PTEN, SCUBE1, NUAK1, GDF6, EPHA2, MYOF, KIF26A, IL6ST, SBF2, RNF220, CCDC80, GPRC5C, GPC6, SOWAHC, FHL1, WLS, HOXB4, ITPRIP, ARHGAP29, CMBL, LRATD2, EGFR, GALNS, CDH4, HBEGF, DIO3, HLA-A, IRS1, RBP1, MXRA8, CCND1, LRP10, PTN, NTN1, PDE3A, PAM, TSHZ1, TEX2, HES1, ZFP36, MMP14, TCIM, ABCA8, SKAP2, HTR1D, PALMD, IFFO2, RAB32, PCSK1N, PLS3, GLI1, F11R, AFF3, PKNOX2, EEF1A2, DTX3, KRT18, TNFRSF10D, MDFI, TMEM200A, LMNA, PXDC1, PLXDC2, CACNA2D1, COTL1, TFF3, INKA2, USP2, MN1, ZNF561, PIEZO2, SLIT3, NEUROD1, COL5A1, DDB2, RAMP1, FOXA2, COL6A2, TIMP3, PCDH10, PCDH9, CYRIA, MEF2C, UBASH3B, VANGL1, COL1A2, ENOX1, SELENOP, PLSCR5, ZMAT4, LRP2, ANKRD1, HOXA3, COLEC12, SHANK2, BAALC, CALD1, ID3, DLC1, GSE1, KITLG, BOK, MMP2, BLCAP, LITAF, S1PR3, NECAB2, CDH3, DKK3, PGPEP1, DPPA4, NAV3, OLFML2B, COL3A1, SEL1L3, PLEKHA5, NID2, COL5A2, SLIT1, SEMA6A, NCOR2, DNAJC1, BCAM, MLC1, DIPK2A, ALDH2, MDM2, PYCR1, CRISPLD1, SAMD5, SLIT2, TMOD3, HSPA12A, C2orf72, TUBA1C, MMRN1, KPNA1, VXN, CCDC184, FST, MAML2, HAS2, CACNG8, MAML3, TFCP2, PLCD1, BCAR3, POU3F1, PRTFDC1, FILIP1L, SORCS3, RAB34, EPB41L2, CUEDC1, AXL, LEF1, TOX2, RAPGEF5, FZD6, ZNF300, FSTL5, DSEL, AHNAK, NKX6-1, TSHZ2, CSRNP3, TMEM132C, TNS3, NRIP1, CAVIN1, SRGAP2, UGP2, SERPINF1, DYNLRB1, GASK1B, ARHGAP42, TMEM158, KLHDC8B, MLEC, SYNDIG1, WNK2, GPC4, AK5, MTSS2, RFTN1, L1CAM, PREX1, FGF19, GFRA2, CYP26A1, NGFR, ALCAM, FRMD3, DUSP6, ADGRG6, SEMA3C, CELSR1, CTDSP2, CAST, CHD1, CYGB, SIM2, TSHZ3, NHS, PON2, SPOCK2, TGM2, GRIN2B
Column: ncomms10068-s4.xlsx-TableS3A-KO_down_specific-Supplementary_Data_3A_-_expression_of_down-regulated_genes_1_5_fold_change_specifically_in_NSC_PTEN-_-_Lenti_Luc_vs_NSC_PTEN_Lenti_Luc
Caption: Supplementary Data 3RNA-seq analysis in WT and PAX7-overexpressed NSCs

Genes (198): MKRN3, FAT4, RHBDL3, SOX3, SALL4, ABCA1, ALPL, ZFHX3, ERRFI1, DOCK10, DLL1, FAM107A, S1PR1, GPR153, RASAL2, CNTN2, KLHDC8A, TCF7L1, KLF9, LGR5, ANOS1, TRIM67, CA2, FIGNL2, PAX3, CREB3L2, ST6GAL2, SMPD3, HES4, ENC1, GFRA1, TNC, ID4, PGM1, CNTNAP2, CNTFR, SORCS2, SFRP2, SOCS2, MEIS2, NALF1, LGR4, HS3ST3A1, FZD7, HOXA2, GBX2, ABCC4, NAV1, MAPK12, MAP7, ZNF710, CRABP2, NEO1, ZNF536, GREM2, STOX2, INSM1, FRZB, ZNF609, TCF12, SORL1, FGFR3, NMU, PRDM16, LMO3, MTUS1, PDLIM3, FRY, SETBP1, PLP1, NDNF, FAM222A, ATP8A1, PCDH17, HES6, HS3ST3B1, CLU, MEIS1, AKAP6, ROBO2, MTTP, ROBO3, CP, DBX1, TAFA5, PRDM12, SP8, PCDH8, POU3F2, UBE2QL1, BBX, AK4, LHX5, ASCL1, GLI2, BMF, ZNF703, FOXB1, LMCD1, SCUBE2, SORCS1, MEGF10, GLI3, DTX4, HES5, LFNG, PCDHB5, SOX1, LGALS1, CERCAM, DIXDC1, DCX, ROBO1, MCF2L, PRDM8, BMPR1B, LMX1B, PDE1B, PCDH19, EMID1, SH2D5, FZD10, FUT8, NCAM1, B3GAT1, PHYHIPL, SYT2, NET1, PLEKHG4B, SEMA6D, RIMS4, NRIP3, CSPG5, IRX1, CUX2, ZNF483, PLEKHG1, SST, KCTD12, TSPAN18, KCNH8, GPC1, CADPS, PAX6, DCC, TOX, DLL3, ECEL1, TNRC6C, WNT7A, PPP1R1A, TMEM132A, FGFR2, PRMT8, ANKRD6, FAT3, NRARP, ONECUT2, DACH1, KLLN, FRAS1, SALL3, ZFHX4, OTP, DAB1, EPHB1, TLE1, IKZF1, AUTS2, CTNND2, DPYSL3, IRX5, FZD4, LGI4, MAPK11, SRRM4, KCNC1, PKDCC, ADD2, KCNJ12, SEMA6B, ZBTB16, USP44, STMN2, FBN2, SFRP1, LAMA1, LIPG, SPOCK1, SCRT1, EBF3, CA8, ICMT, SCRT2, PLCH1, AFF1, CRABP1, CDKN1C
Column: ncomms10068-s4.xlsx-TableS3B-KO_up_specific-Supplementary_Data_3B_-_expression_of_up-regulated_genes_1_5_fold_change_specifically_in_NSC_PTEN-_-_Lenti_Luc_vs_NSC_PTEN_Lenti_Luc
Caption: Supplementary Data 3RNA-seq analysis in WT and PAX7-overexpressed NSCs

Genes (8): SPP1, NTRK2, DST, SEMA5A, ONECUT2, PRICKLE2, ST18, TGFB2
Column: ncomms10068-s4.xlsx-TableS3C-PAX7OE_down_specific-Supplementary_Data_3C_-_expression_of_down-regulated_genes_1_5_fold_change_specifically_in_NSC_PTEN_Lenti_PAX7_vs_NSC_PTEN_Lenti_Luc
Caption: Supplementary Data 3RNA-seq analysis in WT and PAX7-overexpressed NSCs

Genes (46): SEMA3A, N4BP3, BOK, TPM1, KANK4, ARHGAP23, TOM1L2, ETS1, SDC2, RGS5, DOK5, GADD45A, EHD3, ZIC1, GAS6, CHST14, IGF2, COL4A2, CCN2, ZNF787, IFITM2, ZIC2, PRKCA, CCDC3, TPM2, PCOLCE, LRRN3, TP53I3, HSPG2, MYL9, ARL4C, LIMCH1, TAGLN, CDH6, PARM1, HAS2, NRP2, ITPKB, SEMA3C, IL1R1, PTPRE, ADRA2A, COL18A1, IFITM3, P3H2, A2M
Column: ncomms10068-s4.xlsx-TableS3D-PAX7OE_up_specific-Supplementary_Data_3D_-_expression_of_up-regulated_genes_1_5_fold_change_specifically_in_NSC_PTEN_Lenti_PAX7_vs_NSC_PTEN_Lenti_Luc
Caption: Supplementary Data 3RNA-seq analysis in WT and PAX7-overexpressed NSCs

Genes (160): S100A11, ADRA1B, RAB31, CCDC69, IFITM2, GOLGA8S, PDLIM2, EPHX2, CD74, GALK1, MAP3K8, NOS3, PLEKHG4B, CARD10, CD248, ADD2, ANKRD6, CLDN1, HAPLN3, PPM1J, HSD17B14, HBEGF, GLIPR1, SDC4, TMEM176A, TENT5B, AFAP1L2, LMCD1, ADORA1, CCN2, RASGEF1B, FAM107A, PDLIM3, IL27RA, CDKN1A, PALM3, PDE1B, CA2, FRAS1, AGPAT2, N4BP3, IL32, P3H2, SERPINB8, FOSL2, EMP3, IFI27L2, SH2D5, CSDC2, NEO1, BLVRB, FECH, PYGM, ATF3, LAMA4, SEC14L5, SERPINB9, SUSD2, NQO1, ARHGAP23, CRYBB1, FXYD5, PRIMA1, KREMEN2, TSPAN15, BMPR1B, TKTL1, BACE2, PALLD, POMC, SLC16A10, CRYBA1, GBX1, CHCHD10, CLSTN2, MAPK11, KIF17, RRAS, LHX1, TNFRSF12A, S100A10, MATN2, SPON2, HSPA4L, LIMS2, PALM2AKAP2, ZNF185, SEMA3F, FABP3, EMILIN3, APOBEC3B, NMU, MYLK, LGALS1, LOXL1, PLAT, RGS4, IFITM3, CDON, CDRT4, FAM124A, BMF, CDC42EP1, HSPB8, UCP2, MYL9, STAR, S100A13, ECM1, GSN, DBX1, SEMA3B, SP140L, ALDH1L2, TAGLN2, TPM2, PTPRE, SYNJ2, ISG15, PTP4A3, CSRP1, KCNN3, RND2, TMEM132D, FRY, PDGFRB, SST, RGS10, ACTC1, PIEZO1, ACY1, NRIP3, PRDM1, TRPV3, SDSL, LGR5, SLC5A12, OLFML3, JDP2, PAX3, PAX7, SP8, RELB, SYTL2, DLG2, IRX3, CNN1, ST6GAL2, SPINT2, PCYT1B, GOLGA8T, RYR1, CP, LIPG, CEBPD, TRIB3, CACNG6, GDF15, LIMCH1, AQP3
Column: ncomms10068-s5.xlsx-Fig4A-Supplementary_Data_4A_Potential_CREB-targets_and_genes_with_increase_of_H3K4me3_among_the_326_upregulated_genes_in_PTEN-_-_NSCs
Caption: Supplementary Data 4Potential CREB-targets and genes with increase of H3K4me3 among the 326 upregulated genes in PTEN-/- NSCs

Genes (237): SYNJ2, PLEKHG4B, AJAP1, KCNN3, SAMD12, PCK2, FRZB, TMEM176A, CNTN2, EMP3, ZNF703, PALLD, IL1R1, HMOX1, SERPINB9, CCDC3, IL32, MUSTN1, AFAP1L2, TNFAIP3, COL24A1, CDRT4, CFAP20DC, MERTK, OMA1, GREM1, ADCY2, ANXA3, ARHGAP29, FRY, CD248, GBX1, KREMEN2, CSRP1, FAM124A, HTRA3, NTRK1, TMEM132D, ADORA1, ID4, SERPINB8, PYGM, ME1, BMF, SPACA6, CAV2, NQO1, IFITM2, SP8, SDC4, HSPA4L, TPM2, NPY2R, TRPV3, TPPP3, HSD17B14, ALDH3B1, FAT4, SSUH2, KCNB2, PDE1B, KLF9, LHX1, RASGEF1B, SEC14L5, SDSL, FECH, PALM3, F2RL1, PLP1, GDF15, TNC, MAP3K8, CHAC1, JDP2, OPTN, PIR, OLFML3, CEBPD, CHCHD10, RIMS4, RGS10, FABP3, BHLHE41, PLAU, PRR16, SCUBE2, IRX3, EPHX2, BOC, ZNF185, GALK1, CACNG6, UCP2, CRYBB1, FXYD5, NMU, NTRK3, DBX2, PTP4A3, MATN2, LMTK1, SUSD2, ANKRD6, FAP, ARHGAP23, JPH2, PDLIM2, GOLGA8S, BFSP1, ANXA2, CSDC2, PCYT1B, NEXMIF, CD74, TENT5B, ADAMTS15, ADAMTS18, ST6GAL2, KIF17, PMP22, SORL1, RRAS, EGFL7, HOXA2, PDGFRB, ACY1, RND2, OR51E2, DLG2, TKTL1, SPON2, HES3, BMPR1B, PRIMA1, LGR5, UAP1L1, P3H2, RAB31, CA2, BLVRB, SLC5A12, CDKN1C, ATF3, LBX1, NAV1, GAS1, CHRFAM7A, TFPI2, PAX3, IKZF1, PPP1R1A, TSPAN15, RBM20, IFI27L2, LIMCH1, MOCOS, TES, VWA1, RYR1, NOS3, RIPOR2, ICAM1, LOXL1, ECM1, TPM1, CLDN1, PRDM16, TUNAR, DIRAS2, STAR, ISG15, LAMP3, DHRS3, DHRS11, ALDH1L2, ETS1, LOXL2, TNFAIP2, MAMLD1, COL25A1, CDC42EP1, MAPK12, ALPL, SLC16A10, TMEM255A, IFITM3, FOSL2, ADD2, NEO1, TNFRSF9, TRIB3, TMEM176B, N4BP3, CNTN6, STMN2, IL27RA, CRYBA1, MYL9, SYTL1, AGPAT2, CARD10, SP140L, PFKP, CP, GOLGA8T, PRDM13, CAV1, TBC1D30, FAM107A, APOBEC3B, RELB, COL8A1, LGI4, PAX7, DBX1, COL4A1, POMC, CDON, PIEZO1, FBN2, ACTA2, LAMA4, SH2D5, EMILIN3, SLC7A5, ADRA1B, KCNJ12, PPM1J, SST, NRIP3, SEMA3B, LGALS1, MAPK11, CXCL2, CNTNAP2, PLA2G4A
Column: ncomms10068-s3.xlsx-S2A-NSC_up_specific-Supplementary_Data_2A_-_expression_of_up-regulated_genes_2_fold_change_specifically_in_NSC_PTEN-_-_vs_NSC_PTEN
Caption: Supplementary Data 2RNA-seq and epigenome analyses NSCs (PTEN+/+ vs PTEN-/-) and MSCs (PTEN+/+ vs PTEN-/-)

Genes (73): EPS8L2, ITGA3, TAGLN, CARMIL1, PCDHB5, TUBB6, SPINT2, SFXN3, FLNC, MAMDC2, CDKN1A, ANOS1, HBEGF, THBS1, MYLK, GSN, ACTC1, HAPLN3, IGFBP3, FRAS1, S100A11, S100A10, TAGLN2, S100A13, PRSS35, RGS5, LMCD1, PLAT, CAVIN1, CPA4, LOX, CCDC69, MAFB, CHRDL1, KCTD12, VSTM4, HSPB8, IGFBP2, CLU, CNN1, PTPRE, KLF5, SYTL2, KLLN, PDLIM3, CCN2, BACE2, LIMS2, ANKRD1, CLSTN2, LCTL, PRSS23, LUM, PALM2AKAP2, AQP3, GPR153, SORCS2, PCDH7, S100A16, LIPG, GLIPR1, RGS4, ARHGDIB, JCAD, SPARC, SEMA3F, PYGL, TNFRSF12A, PRDM1, SAMD4A, ANXA1, SH3BGRL3, S100A4
Column: ncomms10068-s3.xlsx-S2B-NSC_up_overlap-Supplementary_Data_2B_-_expression_of_genes_in_NSCs_up-regulated_2_fold_change_in_both_MSC_PTEN-_-_vs_MSC_PTEN_and_NSC_PTEN-_-_vs_NSC_PTEN; ncomms10068-s3.xlsx-S2F-MSC_up_overlap-Supplementary_Data_2F_-_expression_of_genes_in_MSCs_which_were_up-regulated_2_fold_change_in_both_MSC_PTEN-_-_vs_MSC_PTEN_and_NSC_PTEN-_-_vs_NSC_PTEN
Caption: Supplementary Data 2RNA-seq and epigenome analyses NSCs (PTEN+/+ vs PTEN-/-) and MSCs (PTEN+/+ vs PTEN-/-)

Genes (245): PTEN, BHLHE22, SIM2, CACNA1G, SEMA6A, SYT4, ATP1B2, CNTN4, NTNG2, TFF3, NTRK2, KRT8, CHODL, PAPPA, RIPOR3, MEGF11, FGF19, LDB2, ATP1A2, PTGFR, EPB41L1, HRH3, ID1, LITAF, ZNF385B, MMP17, FOS, PCDHA2, CHL1, NEUROD1, AFF2, SEMA3C, PCDH9, RNF220, SHH, BCAR3, CNTNAP3, NTF3, LBH, VANGL1, LRRK2, PTGR3, TMEM132C, KIZ, PACSIN3, NKD2, CACNG8, ELAVL4, SPRY4, ID3, TWIST1, SKAP2, COL6A2, SLC1A2, IL1A, PLAGL1, CMTM8, ASIC4, UNC5C, DUSP6, CHST2, GALNT3, CACNA2D1, SLC44A5, DBH, ONECUT1, ZDHHC22, GRIN2B, SHISAL1, SCG3, NRIP1, FGF10, BRINP3, RORB, CYP27B1, CLMP, ZNF619, PLEKHG3, TOX2, TCIM, CDH20, SATB2, LRRC10B, DACT2, FNDC4, KIF26A, PLEKHB1, NHS, SLC37A1, HLA-A, TAFA4, SLIT1, SPON1, LRRC55, RTN4RL2, JUN, MDGA1, OPRK1, ST8SIA3, HHIP, MAGI2, CHRNB2, NKX2-2, DIO3, TTC23, SRRM3, RAB11FIP4, SPARCL1, CNTNAP3B, ZNF300, SCG2, ITGA2, SELENOP, CSRNP3, RAP1GAP2, VEPH1, CDH8, SMARCA2, CYP26A1, ARID5A, SLITRK1, B4GALNT3, HOXB4, BDH1, PPP1R17, GFPT2, DSP, GRIK3, SHANK2, HOXB3, HES1, TMTC2, ETV1, SLIT3, EPB41L3, SP5, WFDC1, SYNDIG1, GSE1, PXDC1, IL13RA2, PLSCR5, MT1X, CTNNA2, HTR1D, DSEL, CDH13, PDE3A, EPHA3, HOXA3, FOSB, LINGO1, RASD1, NPTX2, WNK2, GPR143, SHC3, POU3F1, GDF6, NKX6-1, ELMOD1, EGR2, ZNF577, PDE1A, SNTG2, PGF, S1PR3, SHD, PHOX2B, CYP26B1, PLOD2, KNDC1, XKR7, SHROOM2, ARX, SYT9, HOXB8, CAMK2N1, VSX1, ADCYAP1R1, OCLN, TENT5A, SNED1, ANGPT1, TGFB2, ELF4, NRG3, TSHZ3, ANKH, FOXA2, BMP5, LONRF2, ZIC3, CHGB, MAML3, CYRIA, CPAMD8, GALNT12, AMH, FOXN4, SOX8, NCOR2, ANKRD34B, CD44, SLC18A2, SCUBE1, MYLIP, PCSK2, WNT5A, FREM1, C2orf72, CCDC169-SOHLH2, LHX4, VSX2, OPCML, SYT1, TRMT9B, PTPN5, FOXA1, NECAB2, CFC1, NKX6-2, KIT, INHBB, ITPRIP, SHISA3, HOXB1, CELF4, FOXD1, IGFBPL1, SORCS3, DIPK2A, PTCH2, NEUROG2, ASGR1, MCTP1, LRFN1, VLDLR, SCN3A, HEG1, ITGB5, LRP2, RTL1, RAPGEF5, POU3F4
Column: ncomms10068-s3.xlsx-S2C-NSC_down_specific-Supplementary_Data_2C_-_expression_of_down-regulated_genes_2_fold_change_specifically_in_NSC_PTEN-_-_vs_NSC_PTEN
Caption: Supplementary Data 2RNA-seq and epigenome analyses NSCs (PTEN+/+ vs PTEN-/-) and MSCs (PTEN+/+ vs PTEN-/-)

Genes (28): HAS2, NLGN1, PAPLN, PCOLCE, STK32B, EBF2, SLC43A3, NRP1, PTN, DCN, RUNX1T1, NCKAP5, GLI1, VCAM1, FST, EBF1, TSHZ1, NPTX1, DPPA4, ABCA5, COL3A1, LRIG3, COLEC12, SULF1, SLIT2, AFF3, KIF26B, EDNRA
Column: ncomms10068-s3.xlsx-S2D-NSC_down_overlap-Supplementary_Data_2D_-_expression_of_genes_in_NSC_down-regulated_2_fold_change_in_both_MSC_PTEN-_-_vs_MSC_PTEN_and_NSC_PTEN-_-_vs_NSC_PTEN; ncomms10068-s3.xlsx-S2H-MSC_down_overlap-Supplementary_Data_2H_-_expression_of_genes_in_MSCs_which_were_down-regulated_in_both_MSC_PTEN-_-_vs_MSC_PTEN_and_NSC_PTEN-_-_vs_NSC_PTEN
Caption: Supplementary Data 2RNA-seq and epigenome analyses NSCs (PTEN+/+ vs PTEN-/-) and MSCs (PTEN+/+ vs PTEN-/-)

Genes (1025): ARMH4, H2BC12, EPHA4, CDR2L, SURF4, LFNG, JPT1, SARAF, TSPAN4, ACER2, CDH10, ANO4, DUSP1, G0S2, CNN3, TRIM55, LIPH, COQ10B, SRPX2, COL11A1, SMTN, EDIL3, IQCJ-SCHIP1, ANKH, NUDT16L1, F11R, FKBP14, CD151, PTH1R, CHST7, KCNK1, KRT7, ZNF432, TGOLN2, LDHA, SDF2, TMED9, BOLA3, CTSB, GABARAPL2, ITGB3, LBH, EXTL1, CD44, H3C4, LMO7, STX12, CTR9, GALNT18, ZFP36, TXNDC17, SLC25A10, DCBLD2, SPOCK1, PGBD3, NCF2, PGM3, PGM2L1, MIEF2, CREB3, SEC61A1, GAP43, LRATD2, SORT1, KCNIP3, MAGI1, GDNF, SLC22A17, LIMK2, SERPINB7, FBXL2, CDKN2B, VKORC1, CYBA, STK17A, PPME1, RMDN3, MCFD2, ANTXR1, DNASE1L1, PLXDC2, NDUFA2, UFD1, ARRDC4, PLA2G7, SELENOW, NEK7, ITGA1, MACF1, MYO1D, FMN1, MMP24, NRCAM, PTS, PTPN1, TCTA, ABL2, H2AC8, PNP, TMEM160, PITX2, MAP2, DMD, GIPC1, CPZ, ADAMTSL5, ST3GAL5, NPC2, CDK18, GHR, SMPD1, SPRYD3, ALDOA, TMCC2, TMEM151A, MAN1B1, LTBP2, PIK3IP1, DNAJC25, REEP3, ULBP2, PPP1R3C, CYB561D2, JAG2, OSGIN1, IGFBP5, TSEN34, DNAJC6, SLC2A1, MLEC, PGAM1, TMOD2, KATNAL1, SDK2, SERPINA1, AP1S1, LRRC1, GGH, HYAL3, CLP1, TRNP1, PTPRU, DUSP3, EMC6, ABCD3, TOB1, MGAT5, CIB1, DNAI3, CLEC1B, RHOC, SLIT3, IGFBP7, CAP1, PDIA5, DLK1, NDUFB3, AMPD3, ADAM19, CRLF1, KRTAP1-1, SFRP2, H2BC5, ITGB6, PIGS, H2BC21, CNNM1, TMEM14A, BCAR3, GUK1, DKK1, SLC12A8, MCAM, MAN1C1, FOXL2, MYCBP, PLXNA3, TMEM255B, OSTM1, DCUN1D3, CLTB, TMEM59, TMEM40, ATP13A2, CFAP70, SLC16A3, GYS1, DHCR7, ALS2CL, CALD1, TMEM120A, FLRT2, FGF11, RAB3B, AP1S3, BCAP31, VAV3, PRR7, B4GALNT1, DNAJB9, SNAPIN, PSG5, ACAT2, PSMD2, SLC35F3, PLXNB3, NACC2, PYCR3, SLC1A1, PNPLA3, NR4A1, SLC5A3, PCYT1A, TUBB3, DAPK3, HEG1, BMP4, STS, CD59, PKP3, TTC1, EHBP1, RAB26, VAT1L, SURF2, RSU1, PCOLCE2, PTCHD4, SESN3, LRRN1, NAP1L2, WDR54, GAS6, WNT5B, L1CAM, NSG1, CHST2, DNAJB4, KRTAP2-3, AK4, RNF150, FLRT3, DAP, HACD2, FBLN5, P4HB, NSF, C19orf25, ADTRP, DAAM1, TEX2, INKA2, COG6, GAS2L1, SHROOM3, HPCAL1, SOX9, PLPPR2, CD40, TIMM17A, SPOCK2, GBA1, ATP6V1D, DKK3, FBXO3, RSPH3, OPN3, ADGRB1, DGCR6, NID2, EHD3, NDFIP2, DTX4, HMCN1, DAPK1, EFEMP1, ATP2B4, DUSP23, ATP10D, CREG1, PAPSS2, TNFRSF10D, CCND3, EHD1, NDRG1, CCNQ, UCHL3, SIL1, DUSP10, PRNP, MINDY4, OLR1, NNMT, THY1, CGREF1, ATP6V0E1, ARHGDIG, RCAN1, PFKFB4, ADRB2, OLFM1, BLZF1, TMEM63B, DENND10, HS3ST1, EMC1, CALU, PROSER2, KCNMB4, GM2A, ACHE, SEC11C, HACL1, TM7SF3, LRRC15, IMP3, APLP1, EMC3, HTATIP2, GALNT6, RPN1, CELSR3, NAP1L5, RNF141, CCND2, HSPG2, SLC25A20, MT1X, RANBP3L, CADM1, ARHGEF4, PIM2, PCDHGC5, OSR1, TTLL7, TCAF2, SCUBE3, BAIAP2L1, MYORG, CLCA2, FDFT1, PIK3R3, NLGN4X, ENPP1, ACYP2, HOXB6, TGFBR2, PCYOX1, PODXL, ARHGAP22, SYTL5, ATP6V0B, PKNOX1, RGS3, FLT1, NMNAT2, RAB11FIP1, SPRY4, TUSC2, NRG1, CELSR1, MANF, ADGRF1, TMEM175, TPST2, PRR5L, SLC25A42, KCTD1, HK2, FHL2, PSTPIP2, IKZF2, SPRY2, INPP5D, CYP2U1, DGKA, KISS1, TLR4, ODAPH, UQCR10, ARRB1, NEDD9, ANGPT1, EDEM2, ATP1A1, HEATR5A, GLS, MTLN, PEA15, RAMP1, CDKN2A, PRKCZ, SPR, SGMS2, CDC50A, BIVM-ERCC5, TM4SF18, CERCAM, LRRC3, RAD18, PLCE1, GPER1, GABRA5, CTSD, TMEM38A, OSTF1, NKX3-2, SLC38A5, PLA2G12A, MLLT11, PGP, SLC20A1, HOXB7, H4C8, SLC26A2, TENM2, SLC46A3, PMPCA, NTNG1, PLOD2, TMEM107, CSRP2, TBXA2R, SLC8A1, MITF, GALNT11, SDF2L1, FAT1, MDGA1, PKP2, HOXB2, CYP26B1, ANKRD34A, PRKCH, EZR, NCLN, FAS, DLX5, SLC16A2, TLL2, SLC35B2, PTPRB, SLC33A2, LMNTD2, FAM3C, FBXO2, MPV17L2, ALAD, DAG1, FANK1, SH3RF2, ZFYVE28, FSTL3, WIPI1, KRT18, NES, STK38, RARRES2, CHCHD7, DEGS1, GPR68, TOM1L2, NOTCH3, PCDHAC2, ENDOD1, CEMIP2, TBC1D8B, ZNF385A, ITGA6, GJB2, SLC22A15, PDK1, COPB2, MARCHF4, MARCHF2, ELFN1, GPC4, TACC1, CHPF2, CORO2A, CRACR2B, NSDHL, ZDHHC9, ARF4, POP5, CCDC81, MBOAT7, CPEB1, PRAG1, ACTN1, CRELD2, CALR, C11orf24, LAMC2, POGLUT1, SLC2A12, MFAP5, HOXB4, TUFT1, FOSB, FIBCD1, MACIR, GALNT5, MAP6D1, STAT3, CTPS1, NR4A2, TPRG1L, LIN7B, MELTF, HACD1, STXBP6, ATP6V0A1, DHCR24, GADD45B, FITM2, NOG, TIMP1, MAP6, APMAP, ITGB5, CPEB4, IDS, LYPD6B, MFSD1, SYT16, NEXN, PTRH2, KRT19, HIVEP3, CHST11, GALNT10, RGCC, TGFA, RNF128, NT5DC3, KCNJ2, EPOP, RAP1GAP, ENC1, RAB40B, IZUMO4, CCDC167, TMEM45A, RUNX1, IL20RB, ADI1, BLCAP, ADAMTS5, DPH3, ANK1, FICD, DEPP1, OCIAD2, QPCTL, TUBA4A, LRP12, ATP6AP1, NPTXR, CCDC107, ALKBH6, PCDH10, TBC1D2, SMIM3, SMYD3, MCOLN1, HCN2, RAB6B, H2BC11, GRIN3B, TNFRSF10C, MRPS6, FASTKD5, AKIRIN1, KYAT1, NOMO1, REXO2, ADRA2C, SRPX, A2M, EDN1, UQCC5, FNIP2, GALNT14, SSH2, EPGN, CNIH3, MYPN, ADIPOR1, F3, ACTR1A, DSP, PLXNA4, TARS3, BNIP3, GAMT, GRAMD2B, PLPPR3, RCN3, ABTB2, FBXL16, CXADR, COMMD9, LRRC45, PINK1, TMEM92, TAF13, KCNK3, DSC3, PLPP1, ETHE1, WDR44, C1orf198, RBM24, GLRX, MREG, SLC35E1, TMEM102, HSPB3, WNK4, KCNAB2, DAB2, BTG2, EIF2AK4, PLOD1, EPDR1, WNT5A, CA12, GNPTG, MET, KCTD4, CLPTM1L, LDLR, KLHL3, PLA2G15, NUAK1, ATOSB, NDUFS5, CSRNP1, LRRC59, CLN5, CDIP1, RASD1, PPFIA4, KAZN, GNA14, PDLIM1, KIAA1191, SACK1H, PKM, ANGPTL4, SLAMF7, ZNHIT1, SP140, IL18, LACTB, GRIA1, GLB1, SHROOM2, POLR3K, ULK4, HAGH, PALS1, ARSK, CIART, PDCD1LG2, MARCHF3, YKT6, FAM177A1, NABP1, PFKFB3, HSD11B1L, PLEKHB1, EPHX1, ZNF219, PRDX4, TNFRSF21, MYDGF, CDCP1, CLEC11A, RRBP1, PTHLH, SPP1, SEC23B, FOS, GRAMD1B, CD276, ADAMTS1, CLSTN3, HEXB, FGF1, SYTL4, CCDC68, TSPAN11, ATP7B, PCMT1, EIF2AK3, EVA1A, CALHM5, KLF6, TSR2, RCAN2, TSPAN13, C5orf46, CMKLR2, TCTN3, WLS, AK5, ADAMTS12, SYTL3, SELPLG, PRADC1, THUMPD2, GATA3, ZNF668, ATOSA, KALRN, DDA1, FLG, ZNF106, REEP2, VAMP1, TRIM58, SLC25A30, FBXO9, IFI30, ZHX3, RAPH1, OAT, CSMD2, PPP2R5B, MFSD2A, MXD4, NFASC, ILDR2, GPX3, CYB5R3, WFS1, SLC31A2, PALM2AKAP2, CDK5, DPM3, GNAI2, CNIH2, PALMD, POFUT2, MPC2, TBXAS1, ACOT7, OXTR, SERPINI1, CKB, TMEM178B, NAP1L3, NRK, PCSK7, BTD, SEC14L1, HOXB3, ANKRD54, CLN8, CX3CL1, TIMP3, KCNC4, NIPAL3, COX17, P4HA2, KRT34, SNRPA1, NOMO2, ROR1, JUP, TMC7, IL7R, RAB3A, DAGLB, FAM162A, FKBP1A, POLR2L, KCNN4, PAFAH2, CRYAB, TBC1D4, HAS3, HM13, IGF2, SGK1, MMP15, CYB561, WDR37, PDE1C, NCAM1, DAAM2, DNAJB11, TMEM184B, RASSF7, ICMT, TSPAN10, SLC6A6, ABTB3, CHRNA1, RABIF, HSPB1, COX14, ANXA6, DYSF, ZNF622, GRIA3, POLH, ATP6V1A, SLC9A7, DBNDD1, GALNT15, PLA2R1, ATP5IF1, ELMO1, TNFAIP1, PPIC, TMEM171, PGK1, P4HA1, TM4SF1, LNPEP, EGF, PLPP4, REEP6, PMEPA1, MAPK8IP2, HSPA12A, YPEL2, EFHD1, SEMA7A, TMEM208, CFAP251, IKBIP, IL1RAP, COMMD8, PLAUR, KDELR3, PLXNB1, PORCN, CLPTM1, LRRC8A, CPPED1, MRAS, NTNG2, PCDHA11, SHANK1, MAP2K3, MROH1, CYB5R1, CCDC184, MPZL3, GLIS3, NDRG3, PAM, RETSAT, KRT80, ID3, PLCB4, CD46, FOXL2NB, PSG4, GPC1, NPAS1, MFGE8, SBDS, SCFD2, IFFO2, NF2, MOK, ORMDL3, IPO13, CD81, SLC17A5, SERPINE2, SLC43A2, CHPF, APCDD1L, GBE1, TMED7-TICAM2, KIAA0319L, ECE2, PRDX1, TSLIG3A, MAP1A, TSPYL1, ARHGEF37, GPNMB, MYL6, CTSZ, RRM2B, SLFN12, SERPINE1, PVR, SCD5, AIG1, LNPK, FDPS, HAPLN1, HOXB5, H1-2, ATP6V1E1, NDST1, SCN1B, ARHGAP31, EMC7, SPRN, DRP2, LRRC32, DSG2, APBA1, TIGAR, SRPRB, UBL5, MGP, KDELR2, SERTAD4, BSCL2, SYNM, PERP, AOX1, SMURF2, AKR1C1, MAP3K7CL, ATG4A, DNAJB1, FUCA1, RPS27L, C12orf75, ADAMTSL1, RECK, MRPL17, RFPL4A, PDK2, SLITRK6, SUGCT, P2RX6, IFITM10, SIPA1L1, LRPAP1, TMED3, HSP90AA1, ANKRD37, H2AC6, GDF11, PON2, GPR155, ACTN4, IGIP, LGMN, MNMIP1, DYNLT3, ARL15, PCDHA12, MPP2, ZDHHC24, STC1, VSNL1, DPP4, BHLHE40, CCDC9B, PLIN3, PDXP, GLA, SERINC2, CCND1, GCNT2, GDPD5, UBASH3B, TMTC1, AOPEP, RHOD, POGLUT2, TUBB2A, COBLL1, SOD1, PRPS1, SDF4, KIT, FBXL18, FNDC4, TOR1B, MYO1E, ABAT, KRT8, LARGE1, PCDH1, C2CD3, HK1, OSBPL10, GABRB3, NOMO3, AMIGO1, GFOD1, GRIK2, NEDD4L, PIGZ, SPRED3, TM2D2, ATP10A, BCL2L1, CORO6, SLC25A44, XYLT2, INA, SERPINA9, HHAT, CD9, NOVA2, SH3BP5L, ACLY, ORMDL2, TXNIP, ABLIM1, MFAP3L, DUSP5, COMP, ATP5MC1, DPCD, NEFL, BPGM, NDUFAF8, RAB11FIP5, LPCAT2
Column: ncomms10068-s3.xlsx-S2E-MSC_up_specific-Supplementary_Data_2E_-_expression_of_up-regulated_genes_2_fold_change_specifically_in_MSC_PTEN-_-_vs_MSC_PTEN
Caption: Supplementary Data 2RNA-seq and epigenome analyses NSCs (PTEN+/+ vs PTEN-/-) and MSCs (PTEN+/+ vs PTEN-/-)

Genes (647): KBTBD11, LIF, INSR, BCL3, OBSCN, PLK4, RUFY3, BDKRB2, CXCL8, B3GALNT1, PGGHG, KLF4, DLGAP5, MATN2, SLC25A29, C20orf96, SPIN4, FOXP1, PTGDS, UBA7, NOP53, RFXAP, CEP70, GBGT1, SLC7A2, TNFRSF1B, IL32, TNFAIP8, METTL18, FBXO4, PEAR1, BRCA1, PATZ1, CYP1B1, RBBP8, SPON2, LPAR1, PARP12, SNTB1, CDC25B, ZNF239, ERAP1, RSL24D1, DENND2A, GGT5, MIS18BP1, ZMAT1, TRPV2, IFI44, TCF21, MTSS1, APOLD1, PHC1, MYBL2, ZBED3, DBNDD2, ZNF397, ZNF853, PABPC1L, CEMIP, MATN3, EGFR, LMNB1, GDF5, METAP1D, FES, ALDH1A3, ZNF253, CYTL1, METTL4, PLSCR1, BUB1B, PYGO1, SLC6A9, ADGRG1, GPC6, TRPV1, HMGA1, SOCS1, PDGFD, TRIM59, TNFAIP6, KIF14, DEPDC1, ARHGAP26, SMPDL3A, SERPINF1, SAMD9L, REL, RBL1, IL6ST, ZDHHC11, KIF2C, BEX2, NYNRIN, PRKG1, SDK1, CDKN2C, INHBE, GAL3ST4, ADAMTS13, ZNF502, TNFSF15, ARHGAP28, BMF, TCEA1, FOXO3B, GBP3, HMGB2, ZNF608, HHIPL1, HIC1, MTHFD2, CENPF, OLFML3, SOCS2, PKDCC, ZFP69, PTGIS, PRIMPOL, ALOX5AP, TMSB15A, CBS, SLC68A1, LHX8, PELI1, RGS20, NFIL3, PHYHD1, APOL6, FANCD2, CD302, SYNE3, IFI35, TOX, PODN, ADM2, BDKRB1, ANLN, LCORL, OPLAH, RMI2, ENKD1, MBTD1, PTBP2, KLHDC7B, CYB5R5, ITGA8, CTSK, SLC25A37, MCM9, CFI, ADAMTS6, RBP1, ATP2B1, SLC12A7, VAMP5, PIM1, FAM167A, CDC42EP4, TACC3, MCM7, TNFRSF9, TDRP, TK1, ZNF711, ZMIZ1, MMP1, GK, PCLAF, HAUS4, KIF4A, HELLS, CDC20, TNNT1, KNL1, FUT4, BTN3A1, COL15A1, ZCCHC8, GSDMD, GPRC5B, COL5A3, GPSM2, CCNA2, SAPCD2, C1S, ALDH1L2, CIT, CXCL3, CYP2S1, TTK, CPT1B, DUS3L, LOC389831, KLHL5, ADGRG6, N4BP2, MKI67, PHLPP1, LTBP4, AARS1, EPSTI1, QRICH2, COL5A2, ECHDC2, MID1IP1, P2RX4, EXOC6, PKN3, RAVER2, IFIT3, AHRR, CKS1B, ZNF229, TNS2, SPTLC3, AMT, TNFAIP3, NSD2, DCHS1, AFDN, TMEM200C, CXCL6, TAPBPL, NIBAN1, NFKBIA, ADA2, CSDC2, VIT, TTYH2, KITLG, SMC4, SWT1, HEY1, PPARG, MDM4, SHF, SH2D3C, CXCL2, TRIM56, LAMA2, POU6F1, NEK2, SLC8B1, C3, ZNF354B, CA11, ABCA1, ETS2, CASD1, FKBP5, CTH, SOD3, ZC3HAV1, TAMALIN, IQGAP3, DPY19L2, SYNE2, NR2F1, MME, CENPK, APLF, ZSCAN23, CIP2A, LTB4R, CDH6, PIEZO2, ACTG2, PBX1, NUF2, MEIS2, WDR27, RGS17, NAALAD2, GLI3, ENOX1, ADA, RARB, SLC7A14, GAB2, FAM241A, GOLGA8S, RCOR2, DTX3L, CLGN, AHR, PRR11, RAB39B, TMEM200B, ANP32B, CPNE7, WDSUB1, IL1B, PGAP1, KDM2B, OIP5, PROSER1, CPS1, VWA1, GPX7, MFAP4, SLC26A1, DDIT4, PSME1, SRGAP1, FAM193B, SLC7A11, EVC2, KIF18B, PTCH1, ICAM1, MERTK, IFIT5, PHGDH, LRRC17, KIF11, CLMB, TM6SF1, CRACD, PHLDA1, RPL39L, CENPA, HMGN2, PDE4D, ST6GAL2, TPX2, BCAM, DHRS3, PLAG1, CCNF, TFAP4, RUNX2, MDK, PTGES, CACNA1H, CXCL5, FAM111A, KCNT2, NMI, NDC80, ARHGEF6, POTEF, TRIM47, ASF1B, GRK5, IQCC, NR1H3, SEMA3D, KLHL23, AKNA, STRA6, PLEKHA4, ISLR, PLK1, PRRT2, SHCBP1, CTSS, HMGB1, TSLP, PCK2, THG1L, EFNB3, RAB38, ST6GALNAC3, TLR2, NRP2, CDCA8, SHOX2, ARHGAP11A, ESM1, IFITM1, SGO2, SLC25A40, IFIT1, ADAMTS10, TIFA, VEGFA, CXCL12, H1-10, LONRF1, ASPM, DBF4, HES6, FANCI, SLFN5, PBK, CCNB2, GDF15, PLA2G4B, AURKB, SMAD1, PREX1, FAM161A, FOXM1, ACSS3, DIO2, FNDC5, EPB41L4B, CEP55, PTGS1, SKA3, FANCL, USP1, RELB, NAIP, CDCA7, PAQR6, BIRC5, KIF20B, FMNL1, C1R, LRRC75B, MOCOS, ZNF594, MTUS1, NGF, SIX1, CCN4, PARP9, CSGALNACT1, SLC7A5, CEP68, WARS1, HSPBAP1, PIK3C2B, PIMREG, ZSCAN12, AEBP1, TMEM119, WEE1, RRM2, SLC1A4, SLC7A1, BUB1, PRDM8, CHAF1B, KLF3, FOXF1, IFI6, CENPH, UBE2L6, C1orf21, TFPI, MMP19, NEMP2, SELENBP1, MTHFD2L, CPXM1, BCL2L11, ADCY4, PCDH18, MYRF, LRRC49, VANGL2, TRAF5, TRIP13, SPAG5, FAR2, NHLRC3, CDCA5, UBE2C, BLTP3A, EBF4, ZNF518A, ASS1, RAB3IL1, KSR1, ZIC2, RARRES1, COL16A1, HYI, CHAC1, CEP95, LRIG1, MN1, CDK1, SULT1C4, HACD4, HMOX1, GPCPD1, SECTM1, HJURP, IRF1, ZNF33A, SLC4A5, EMILIN1, CNTRL, TNC, SENP7, ROBO3, CCL2, NHSL2, SHMT2, GSAP, CXCL1, FBLL1, CENPV, MACROD1, KIF18A, UNC5B, PCBP3, IL1R1, FBLN1, IFIT2, CEP162, FGF2, HELZ2, TRANK1, PRDM5, NUSAP1, TRIM14, KCNK2, BST1, PSIP1, KLRC3, BAHCC1, AGPAT4, CASP1, RPS17, SV2A, TOM1L1, CDCA2, LGR4, NFATC4, CNTLN, CKAP2L, S100A6, RNF207, SPEF2, CASP4, TAF1D, PDGFRB, CBX2, BTN3A3, CENPE, PRDM16, KDM7A, TSKU, CDKN1C, SLC25A15, CENPU, RPS6KA2, TRIB3, C14orf93, DDX60, FIBIN, DDR2, PALM3, GNG11, SKA1, MAN1A1, CBLN3, NCAPG, OGT, APOC1, EIF4EBP1, PTTG1, PSAT1, MOXD1, TNFSF18, ASNS, TOP2A, DPYSL3, HTRA3, TRIM45, ZNF501, KIF15, FRZB, FSBP, EXOSC8, DDIT4L, LSAMP, CTHRC1, CDKN1B, SOD2, TRABD2A, TMEM220, TMCC3, MAB21L2, IL6, EZH2, MAD2L1, PTX3, PRC1, HMMR, MMP9, TUBB2B, METRNL, TMPO, FAIM2, B3GNT5, SEPSECS, H1-0, COL21A1, IL34, FRRS1L, PARP10, ARHGEF2, CTSC, ZNF362, CCDC191, MAMDC4, PSPH, GTSE1, TBX15, PLEKHF1, OLFML2A, NINL, ADCY3, STOM, MICOS10-NBL1, IRF2, SOX11, KIAA1614, HHEX, SLC16A7, BCL7A, GSTM1, SSC4D, NTN1, TNFAIP2, SACK1D, LYPD1, LIMD2, GAS2L3, DDIT3, SCRG1, ZNF34, PLEKHG4B, DEK, BTN3A2, GTPBP2, SHISA2, ABRAXAS1, KIF20A, FANCE, PPP1R14A, SLC3A2, ZNF785, GPC2, MSX1, INSYN2B, CEBPG, PARP14, ODC1, CLDN11
Column: ncomms10068-s3.xlsx-S2G-MSC_down_specific-Supplementary_Data_2G_-_expression_of_down-regulated_genes_2_fold_change_specifically_in_MSC_PTEN-_-_vs_MSC_PTEN
Caption: Supplementary Data 2RNA-seq and epigenome analyses NSCs (PTEN+/+ vs PTEN-/-) and MSCs (PTEN+/+ vs PTEN-/-)

Paper: PMC4686761
